Gene lists read by software from the paper's tables and supplementary files (Rummagene). Names were converted to human gene symbols, whatever the organism studied; row order is not kept.

Genes (12): B3GAT1 CD274 CD38 CD86 CTLA4 ENTPD1 HAVCR2 IDO1 LAG3 NT5E TIGIT TNFRSF4
Column: MOL2-19-1436-s003.xlsx-Table_S4_-_LongSurv_2CycVsBase-Unnamed_1; MOL2-19-1436-s003.xlsx-Table_S5_-_LongSurv_4CycVsBase-Unnamed_1; MOL2-19-1436-s003.xlsx-Table_S6_-_SlowVsRapidProg_Base-Unnamed_1; MOL2-19-1436-s003.xlsx-Table_S7_-_SlowVsRapidProg_2Cyc-Unnamed_1; MOL2-19-1436-s003.xlsx-Table_S8_-_SlowVsRapidProg_4Cyc-Unnamed_1; and 1 more

Paper: PMC12077279
